Paper: PMC9147526
Gene lists read by software from the paper's tables and supplementary files (Rummagene). Names were converted to human gene symbols, whatever the organism studied; row order is not kept.

Column: jof-08-00436.nxml--Unnamed_0
Caption: in patients with asthma and ABPA than in those with CPA (p < 0.05) (**Table 2**)  Serum cytokine levelsIL-1βIL-2IL-4IL-5IL-6IL-8IL-10IL-13IL-17AIL-17FIL-23IL-25IL-33IFN-γTNFsCD40L
Genes (9): IL10, IL13, IL17A, IL17F, IL2, IL4, IL5, IL6, TNF
